Gene lists read by software from the paper's tables and supplementary files (Rummagene). Names were converted to human gene symbols, whatever the organism studied; row order is not kept.

Genes (127): A1CF A2ML1 ACMSD ACTL6B ADAM12 ADAMTS12 ALPP AMH ANKRD1 ANKRD24 ANOS1 ANXA8 ANXA8L1 AP3B2 APCDD1L ARX ASPDH BARX1 BEAN1 C6orf15 CACNA1A CACNA2D2 CALY CAMK2B CCDC154 CCDC188 CD300E CDHR3 CELF3 CFAP70 CLDN6 CMKLR2 COL11A1 CORIN COX6B2 CRYM CXXC4 CYP24A1 DDC DKK1 DSG3 DUSP15 EPYC EREG FBLL1 FGFBP1 FPR2 GPR87 GSDMC H2AC13 HEPACAM2 HHIP HMCN1 HMGA2 IBSP IGF2BP3 IGFL1 IGFL3 IGLON5 IL11 INSM1 KANK4 KCNH3 KCNH6 KCNJ3 KLK5 KLK6 KLK7 KLK8 KRT6A KRT81 MALL MAT1A MCOLN3 MMP13 MUC16 MUC4 NDP NEURL1 NKX2-2 NMUR2 NPTX1 NPW NR0B1 NTSR1 OGDHL PACSIN1 PADI1 PADI3 PAPPA PCDH7 PPBP PRLR PTGDR2 RAB26 RAET1L RDH12 REM2 RIC3 RIPPLY2 RUNDC3A SACK1A SCEL SCUBE3 SGSM1 SH2D6 SLC16A11 SMIM32 SPOCD1 SPTBN4 ST6GAL2 SYNC SYP TAGLN3 TCEAL2 TNNT1 TPSG1 TRPM5 TTLL6 UCN2 UPK2 VGLL3 WNK4 XIRP1 ZBED2 ZNF365 ZNF469
Column: Supplementary_Data2.xlsx-Table_SIII-Table_SIII_The_224_cuproptosis_subtype-related_DEGs_in_TCGA_cohort

Genes (90): A1CF A2ML1 ACTL6B ADAMTS12 ALPP AMH ANKRD24 ANXA8 ANXA8L1 AP3B2 ARX ASPDH BEAN1 CACNA1A CACNA2D2 CALY CAMK2B CCDC154 CCDC188 CDHR3 CELF3 CFAP70 CMKLR2 COL11A1 COX6B2 CXXC4 DDC DKK1 DSG3 DUSP15 EPYC EREG FBLL1 FGFBP1 GPR87 GSDMC H2AC13 HMGA2 IBSP IGF2BP3 IGFL3 IL11 INSM1 KANK4 KCNH3 KCNH6 KCNJ3 KLK5 KLK6 KLK7 KLK8 KRT6A MALL MCOLN3 MMP13 MUC16 MUC4 NEURL1 NKX2-2 NPTX1 NPW NR0B1 OGDHL PACSIN1 PADI1 PADI3 PCDH7 PRLR PTGDR2 RAB26 RAET1L REM2 RIC3 RIPPLY2 RUNDC3A SACK1A SCEL SGSM1 SLC16A11 SMIM32 SPTBN4 SYP TAGLN3 TCEAL2 TNNT1 TTLL6 UCN2 UPK2 WNK4 ZBED2
Column: Supplementary_Data2.xlsx-Table_SIV-Table_SIV_The_161_cuproptosis_subtype-related_DEGs_related_to_OS_time_in_TCGA_cohort

Paper: PMC12557288
